Paper: PMC11361848
Gene lists read by software from the paper's tables and supplementary files (Rummagene). Names were converted to human gene symbols, whatever the organism studied; row order is not kept.

Column: ijsc-17-3-298-supple.pdf-8-Unnamed_0
Genes (7): BMP4, CCNA1, FGF8, MYOD1, SHH, SMARCA4, TLE4
